Paper: PMC11172518
Gene lists read by software from the paper's tables and supplementary files (Rummagene). Names were converted to human gene symbols, whatever the organism studied; row order is not kept.

Column: ijms-25-06213.nxml-Table_1-Subfamily
Genes (15): SIK3, MARK4, SIK2, HUNK, PASK, NUAK2, MARK1, SNRK, CHEK1, PRKAA2, MARK2, MARK3, BRSK2, NIM1K, MELK

Column: ijms-25-06213.nxml-Table_1-Name
Genes (12): BRSK1, STK11, SIK1, HUNK, NUAK1, MELK, PRKAA1, CHEK1, NIM1K, MARK1, PASK, SNRK
